Paper: PMC3412288
Source: Rummagene, which extracts columns of genes from supplementary tables. Genes are given as human symbols even where the study used another organism, and not in the table's order.

Column: fnins-06-00115.nxml--Gene_name
Caption: partial F-tests of association with the MRI-derived measure of temporal lobe volume (see Figure **1**)  Genes showing significant associations with an MRI-derived measure of temporal lobe volumeMACROD2SORCS2GRIN2BGALNTL4NRXN3AK130123MAGI2NPAS3RBFOX1AY229892ZMAT4STAG3L2GAS7KIAA1217ADARB2GABRG3CDH4CLSTN2CDH13GALNTL6PRKAG2CHODL
Genes (19): ADARB2, CDH13, CDH4, CHODL, CLSTN2, GABRG3, GALNT18, GALNTL6, GAS7, GRIN2B, KIAA1217, MACROD2, MAGI2, NPAS3, NRXN3, PRKAG2, RBFOX1, SORCS2, ZMAT4
